Source: Rummagene, which extracts columns of genes from supplementary tables. Genes are given as human symbols even where the study used another organism, and not in the table's order.

Genes (17): TCF4, LETM2, MPP2, MAPK7, NSD3, CDK2AP1, EPN2, KIZ, SREBF2, LSM12, ETF1, CTNND1, TRIM8, H2AC20, NR2C2AP, FOXP1, B9D1
Column: ijms-23-07964.nxml--Gene
Caption: the previous analyses by [11]. In all three datasets, we identified variants overlapping hmsLRI-E (**Table 3**)  Sequence variants associated with Schizophrenia and Bipolar disorder overlap with human putative enhancers, involved in human–mouse syntenic long-range interactions (hmsLRI-E, see Figure 1, Table 1). “Gene” (first column) is the gene whose promoter is involved in the human–mouse syntenic long-range interaction (hmsLRI); the sequence variants are located within the connected hmsLRI-E. We searched our hmsLRI-E for the GWAS-derived variants with posterior probabilities of association (PPA) score larger than 1% with schizophrenia and bipolar disorder; these potential causal variants were derived from the previous analyses by (Li et al., 2021) [11] (see their Table S25). * PsychENCODE association of genes to schizophrenia was by HiC connection between the variant-containing DNA region and the gene promoter, and by eQTL data (see Wang et al., 2018 [14] and (http://resource.psychencode.org/, accessed on 4 March 2022)SCHIZOPHRENIATRIM8KIZSREBF2LINC00461ETF1CTNND1PITPNM2-AS1CDK2AP1EPN2MAPK7B9D1TCF4FOXP1LETM2NSD3H2AC20BIPOLAR DISORDERNR2C2APMPP2LSM12

Paper: PMC9322198
